Paper: PMC12055729
Source: Rummagene, which extracts columns of genes from supplementary tables. Genes are given as human symbols even where the study used another organism, and not in the table's order.

Column: 12672_2025_2524_MOESM2_ESM.xlsx-Lactylated_proteins-Lactylation-related_genes
Genes (319): ACAT2, ACIN1, ADAR, ADNP, AHNAK, ALB, ALDH1A1, ALDOA, ALDOB, ALYREF, ARGLU1, ARID1A, ARID3A, ARID3B, ARPP19, BCLAF1, BOLA2, BRD4, BTF3, BZW1, BZW2, C19orf53, CACYBP, CALD1, CALM1, CALML5, CALR, CBR1, CBX3, CBX5, CCNA2, CCT5, CD2BP2, CDC5L, CDV3, CDYL, CEBPZ, CFDP1, CHD4, CHERP, CNN2, CNN3, COPS4, CRABP2, CSRP1, CSRP2, CWC15, DDX17, DDX18, DDX21, DDX39A, DDX39B, DDX3X, DDX41, DDX42, DDX46, DDX5, DECR1, DFFA, DHRS7, DHX16, DHX9, EAF1, ECHDC1, EDF1, EEF1A1, EEF1G, EEF2, EHMT2, EIF3D, EIF3J, EIF4G1, EIF4G2, EIF4H, EMG1, ENO1, ENSA, EP300, FABP5, FAM50A, FKBP3, FLYWCH2, FUBP1, G6PD, GAPDH, GATAD2A, GATAD2B, GFAP, GIGYF2, GTF2F1, GTF2I, H1-2, H1-3, H1-5, H2AJ, H2AX, H2AZ1, H2AZ2, H2BC12, H2BC13, H2BC14, H2BC15, H2BC17, H2BC18, H2BC21, H2BC26, H2BC3, H2BC5, H2BC9, H3-3A, H3C1, H3C15, H4C1, HCFC1, HDAC1, HDAC2, HDAC3, HDGF, HDGFL2, HEXIM1, HLTF, HMGA1, HMGB1, HMGN1, HMGN2, HMGN3, HMGN4, HNRNPA1, HNRNPC, HNRNPD, HNRNPF, HNRNPH1, HNRNPK, HNRNPL, HNRNPM, HNRNPU, HSDL2, HSPE1, IARS2, IFI16, IK, IKZF1, ILF2, ILF3, IRF2BP2, JMJD1C, JPT1, JPT2, KHDRBS1, KHSRP, KIF2C, KRT1, KRT10, LAP3, LCP1, LDHB, LEMD3, LGALS1, LRPPRC, LSP1, MAGOH, MAGOHB, MAP2K4, MAPRE1, MBD2, MBP, MDC1, MKI67, MNDA, MPHOSPH6, MSN, MTA1, MTA2, MYH13, NCDN, NEFL, NHLRC2, NOC3L, NOLC1, NONO, NOP2, NPM1, NSUN2, NUCKS1, NUCLEOLIN, NUDT21, NUDT5, NUP133, NUP50, PABPC1, PABPN1, PAK2, PARP1, PCBP1, PCBP2, PCMT1, PCNP, PDAP1, PDLIM1, PES1, PFKM, PFKP, PFN1, PGK1, PHC3, PHF6, PKM, POLDIP3, PPIA, PPIL4, PPM1G, PPP1CB, PPP1CC, PPP1R2B, PRAM1, PRCC, PRDX1, PRKDC, PRPF6, PSMA7, PSMC1, PSME3IP1, PTBP1, PTMA, RACGAP1, RALYL, RAN, RANBP2, RB1, RBM10, RBM14, RBM17, RBM25, RBM39, RBMX, RCC2, RECQL, RFC1, RFC4, RIMS1, RPA1, RPL13, RPL14, RPL22, RPL24, RPL29, RPL5, RPS11, RPS23, RPS27A, RRP1B, RSL1D1, S100A11, S100A4, S100A6, SAFB, SARNP, SATB1, SET, SF3A1, SF3B1, SFPQ, SH3GL1, SIRT1, SIRT2, SIRT3, SMARCA5, SMARCC1, SMARCC2, SMC3, SNRPA1, SOD1, SPR, SRP14, SRRM1, SRRM2, SSB, STMN1, SUB1, SUMO2, TCOF1, TERF2, THOC2, THRAP3, THUMPD1, TKT, TMA7, TMPO, TMSB4X, TOP2B, TP53, TPM4, TPR, TRIM28, TRIR, TSSC4, U2AF2, U2SURP, UBE2E1, UBE2M, UPF1, VARS1, VIM, WAS, WBP11, WDR33, WIZ, XPO5, XRCC4, YLPM1, ZC3H18, ZC3H4, ZMYM3, ZNF207, ZNF280C, ZNF706, ZNFX1, ZRANB2, ZYX
